Paper: PMC7664468
Gene lists read by software from the paper's tables and supplementary files (Rummagene). Names were converted to human gene symbols, whatever the organism studied; row order is not kept.

Column: peerj-08-9633-s008.xlsx-yellow-name; peerj-08-9633-s008.xlsx-yellow-shared_name
Caption: 200 in the WGCNA package. The clinical information related to GSE26712 is shown in **Table S8**  The degree of each node in the network based on Cytoscope  Click here for additional data file
Genes (27): ABCB1, ADH1A, ADH1C, EPHB2, EREG, FABP1, FABP6, GGH, MEP1A, MOGAT2, MORC4, MT1A, MT1B, MT1E, MT1G, MT1H, MT1M, MT1X, MT2A, NOX1, PTPRO, SLC26A3, SLC51B, SPINK1, TFF2, TMPRSS3, UGDH

Column: peerj-08-9633-s008.xlsx-black-name; peerj-08-9633-s008.xlsx-black-shared_name
Caption: 200 in the WGCNA package. The clinical information related to GSE26712 is shown in **Table S8**  The degree of each node in the network based on Cytoscope  Click here for additional data file
Genes (19): AQP9, CSF2, CXCL14, CXCL5, CXCL6, CXCL8, GNA11, HCAR3, IL11, IL1A, IL1B, IL1RN, IL24, MMP1, MMP3, OSM, PMCH, PROK2, TREM1

Column: peerj-08-9633-s008.xlsx-blue-name; peerj-08-9633-s008.xlsx-blue-shared_name
Caption: 200 in the WGCNA package. The clinical information related to GSE26712 is shown in **Table S8**  The degree of each node in the network based on Cytoscope  Click here for additional data file
Genes (18): ADRB2, CXCL11, DDX60, ETV4, FOXA2, GNG2, GZMB, IKZF1, IL10RA, IL6R, KIT, MNX1, PLCG2, PLCL2, PRKAR2B, S100B, TLR3, UBD
